Paper: PMC3639162 (part 1 of 2)
Source: Rummagene, which extracts columns of genes from supplementary tables. Genes are given as human symbols even where the study used another organism, and not in the table's order.

Column: pone.0062982.s016.xlsx-Sup_Table_13-Unnamed_1
Caption: and downregulated, and 7 genes that are amplified and upregulated in the old group (**Table S13**)  List of genes that are (a) deleted and downregulated (b) amplified and upregulated in the old group. DAGs are computed from SNP 6 platform. DEGs are the intersection of genes found in Affymetrix U133A and Agilent G4502A platforms.(XLSX)  Click here for additional data file
Genes (7): TPST1 DPP6 CLEC5A PEX1 EGFR HIPK2 GATAD1

Column: pone.0062982.s010.xlsx-Sup_Table_7-Supplementary_Table_7_List_of_differentially_methylated_genes_that_are_polycomb_group_protein_target_genes
Caption: that are hypermethylated in the older GBMs are polycomb group protein target genes (PCGTs) (**Table S7**)  List of differentially methylated genes that are polycomb group protein target genes. (XLSX)  Click here for additional data file
Genes (16): KLF14 ACTL6B KCNC4 SLC10A4 NPTX2 GPR6 BMP8A NEFM SFRP1 GCM2 GDA FOXC1 FBN2 PENK MLNR FOXE3

Column: pone.0062982.s014.xlsx-Sup_Table_11-Supplementary_Table_11_List_of_differentially_altered_genes_between_Old_and_Young_on_different_data_sets
Caption: 455 differentially altered genes (DAGs) in Affymetrix SNP 6 and HG-CGH 244A platforms, respectively (**Table S11**)  List of differentially altered genes between Old and Young on different data sets. (XLSX)  Click here for additional data file
Genes (850): PRXL2A OPTN SPAG6 TPST1 MAGI2 PRLHR RBP4 AMPH ARHGAP12 SAMD9L ARL5B INPP5F ZC3HC1 PDE6C ZC3HAV1L SAMTOR BAG3 SPDYE2 GPR26 ARMH3 STRA8 TMEM273 HABP2 NRCAM FRAT1 AUTS2 SUPV3L1 RASSF4 TACC2 COL1A2 WBP1L RHOBTB1 PDZD8 POU6F2 CCNJ BHLHA15 RUNDC3B PEG10 SLC35G1 AGBL3 NPS IDI2 ODAD2 HOGA1 ADRA2A FZD1 PNLIP ANKIB1 TMEM213 PHKG1 SFMBT2 ZNF680 AKAP9 ACSM6 SFRP5 MARVELD1 DNAJC12 AGK PTN AS3MT ASB13 CCNY TNKS2 PCLO FGFR2 PBLD PITX3 CTNNA3 CCDC6 UBE2H LDB1 NPM3 GPR158 EXOSC1 DCLRE1A HNRNPH3 CALML3 TRRAP CLEC2L MTG1 SAMD9 CCDC7 ADIRF MASTL HILPDA AFAP1L2 ADO HPS6 ALDH18A1 ITIH2 CACNA2D1 ZNF25 GFRA1 VPS50 GDI2 NET1 MMP21 WAPL FGFBP3 CHRM2 BAMBI STOX1 ECHS1 CEP55 ANKRD16 PRRT4 TMEM140 SEMA3D ZNF32 FAM185A ZWINT SHLD2 NOC3L FAS ABRAXAS2 TCERG1L DEPP1 SGCE C1QL3 RUFY2 PODXL KCP TMEM26 ANKRD1 PNLIPRP2 CCDC172 NSMCE4A BLOC1S2 CPXM2 ZMYND11 MYOF FANK1 NKX1-2 CALHM2 KDM7A OLAH CYP2E1 LBX1 PPP2R2D IFIT2 ELOVL3 SLC68A1 CTBP2 PPRC1 MKLN1 GNAT3 MKRN1 CXCL12 STMP1 ZDHHC16 ZNF37A ZNF239 MKI67 NDUFA5 CYP26A1 FSCN3 FAM170B SUV39H2 MKX PROSER2 ZEB1 ARMC3 AKR1B15 CWF19L1 PRKCQ CDNF CUEDC2 FAM24A IL15RA EGR2 CDK6 GNGT1 NEBL AVPI1 IMPDH1 SEC61A2 ZNF485 POLL ARHGAP21 NKX6-2 INA SVOPL NT5C2 YME1L1 ADAM8 HIPK2 WDR11 NRG3 SLC25A13 VOPP1 BBIP1 MRPS33 VAX1 SRI SPAM1 ITGA8 MORN4 SIRT1 SVIL FAM133B PCDH15 CRTAC1 ST8SIA6 MYPN LIPK AKR1B10 LIPN RBM20 LIPJ KIF20B LRGUK BORCS7 TM9SF3 SLC37A3 NUP205 PGAM1 WASHC2C ARID5B ABCB1 ASL ANTXRL DPCD VIM HNRNPF LHPP WASL PHYH ANKRD26 SSBP1 FBXW4 ZNF800 C10orf71 EIF3A BCCIP ZNF727 CDH23 ZNF365 IDI1 MAPK8 CHUK SFXN2 ZRANB1 STN1 COL17A1 PCGF5 CLEC5A PITRM1 MTPAP BEND7 GPAM ABCB4 AKR1C4 STEAP4 SDK1 PRPF18 SMO DRGX PCGF6 OR13A1 IQUB VKORC1L1 IFIT1B CDC123 CHAT SEMA4G RBM17 ADARB2 TFPI2 BTBD16 CYP26C1 AKR1C3 ADD3 MEIG1 SLC29A3 ZNF92 TECPR1 CFAP46 LYZL2 PDK4 PON1 MINPP1 DPP6 PFKP ADRB1 ZNF713 ATE1 FAM13C LYZL1 FAM180A FAM24B UBN2 NRF1 ZNF518A REEP3 SHTN1 DENND11 TSPAN14 ABI1 MINDY3 IRF5 VTI1A ERCC6 RSBN1L TLL2 NIPSNAP2 TRUB1 GRK5 HEPACAM2 C10orf90 WNT8B GPR37 LARP4B SLC13A4 SMC3 CYP2C19 CNNM2 PDZD7 IFRD1 IFT56 TMEM72 PDSS1 HPSE2 TCTN3 TIAL1 NEURL1 KCNMA1 GJD4 ARF5 KAZALD1 VSTM4 CSGALNACT2 IFIT5 ATP5F1C GDF2 AKR1E2 ARHGAP19 KIAA1217 JCAD SUFU PRDX3 PAX2 KIAA1549 ZNF33A SLIT1 DENND10 C10orf62 NOLC1 NUDT5 TUBGCP2 GLUD1 PLEKHS1 MYO3A OAT MAP3K8 GPR85 NRBF2 CLDN12 KCTD7 SLC16A9 ITIH5 SLC18A2 PTF1A FBH1 TCF7L2 PTPRE ARMS2 KRIT1 SBDS GTF2IRD1 BUB3 CFAP58 FAM53B UCN3 NSUN6 HACD1 NUTM2A GNAI1 GARIN1B DHX32 VPS26A DBF4 CC2D2B MRPS17 LZTS2 C10orf88 TMEM243 SCD PPP1R3A FOXI2 HPS1 C10orf67 POMZP3 ARHGAP22 MDFIC CACUL1 ATP6V0A4 EEF1AKMT2 TFEC KNDC1 GTPBP4 SEPHS1 CALY OGDHL VENTX ATOH7 ZNF736 AHCYL2 GBF1 FUOM MCM10 COX15 NANOS1 CLIP2 WDFY4 PPP1R3C UTF1 STEAP2 STK32C HTR7 CNOT4 TLX1 TAF3 PAOX LANCL2 SUMF2 TSPAN33 CFHR3 DYDC2 CUBN PLXNA4 CHST15 ABLIM1 PHYHIPL HERC4 FGF8 SEMA3E HELLS OPALIN SH3PXD2A SLC35B4 SHOC2 CRCP NRAP DOCK1 PARD3 TNPO3 SEMA3C CAV2 ERV3-1 LUC7L2 EXOC6 SPMIP5 PRKG1 CNNM1 SPDYE2B GOLGA7B LMOD2 FRAT2 PAPSS2 NMT2 NHLRC2 CFAP69 HIP1 TRDMT1 AKR1C1 SKIDA1 CELF2 TSGA13 CPA5 FHIP2A ZC3HAV1 NKX2-3 EBF3 MCMBP LCOR MGMT DNMBP TRIM8 MSRB2 CASP7 FRA10AC1 CYP2C9 RBP3 WDR91 CALU UROS SEC61G GCC1 C10orf53 PTPN12 MTERF1 ANKRD2 VWA2 BET1 ATRNL1 TAS2R5 PAX4 CPA4 ANKRD30A CFAP43 PLPP4 JMJD1C ACBD7 ALOX5 RAB18 CYP2C18 GATA3 ZNF488 GLRX3 SPRN TMEM60 CUTC PDLIM1 NDUFB8 FRMPD2 LSMEM1 POT1 ZNF487 LIPM PSD PFKFB3 FRG2B CCT6A HTRA1 ACBD5 IKZF5 CYP2C8 NCOA4 KIF5B RPP38 TECTB BLNK LIPF BPGM CROT UPF2 ZNF479 LGI1 GAD2 CACNB2 PON2 RPP30 NFKB2 BMPR1A DPYSL4 SEC23IP TET1 PLXDC2 BMS1 FAM25A PWWP2B ARL3 BRAF SYCE1 BNIP3 DIP2C BTRC PARG AKR1B1 HECTD2 OPN1SW HMX3 UCMA ITPRIP GOT1 SORCS3 KIF11 ECHDC3 OR9A4 RNLS C10orf120 ATP6V1F HYAL4 GSTO2 OTUD1 AKR1C8 CYREN DGKI KLF6 LRRC18 PLEKHA1 CPA2 TBXAS1 C10orf95 PSTK RSU1 ZNF22 PON3 PIK3AP1 CREM RAB11FIP2 KCNK18 MLLT10 XPNPEP1 ZFYVE27 LAMB1 AGAP9 STRIP2 CALCR DHTKD1 DDX50 ITGB1 MARCHF8 INSYN2A CDK1 EXOC4 RBM28 STAM SLC39A12 LMTK2 IFIT1 TMEM248 CUZD1 TES ENTPD7 COPG2 CCDC186 BTAF1 PRTFDC1 SLC25A28 GATAD1 HSPA12A NDUFB2 RRP12 CDK14 TMEM229A GARIN1A ZNF107 TUBAL3 ZNF138 SLK PKD2L1 GRM8 CAMK1D TIMM23 COMMD3 LRRTM3 ACADSB EIF5AL1 R3HCC1L DNA2 LRRC27 PSPH EDRF1 DNTT WAC UNC5B CASD1 GSTO1 PGBD3 LIPA LRRC4 PTEN ANKRD22 UBTD1 SLC25A40 ADCK2 SND1 PPP1R9A MPP7 PNLIPRP3 ZNF438 SNCG IFIT3 CREB3L2 ATAD1 ZNF679 FLNC CPN1 IDE TDRD1 HIF1AN USP6NL ENTPD1 PHTF2 MMRN2 JAKMIP3 PNLIPRP1 CALD1 SORCS1 WDR37 DUSP5 SFXN3 RABGEF1 ENKUR ERLIN1 SEPTIN14 FAM25C MGAM POLR2J2 CYP17A1 ACTR1A MAT1A ZNF117 SLF2 ZNF511 ZNF716 TBC1D12 GNG11 KLHDC10 NRP1 CPEB3 PARP12 ZNF248 ACSL5 KIN CALML5 THNSL1 ADAM12 INPP5A LDB3 PIP4K2A FFAR4 RASGEF1A ASB15 ZNF33B TYW1 METTL2B CLRN3 WEE2 LRIT1 PYROXD2 CD36 FAM25G ANK3 FZD8 ZNF273 CH25H CPA1 KCNIP2 LEP CCDC3 TMEM209 CEP41 MXI1 LOXL4 SMNDC1 FAM171A1 TAF5 HHEX ACTA2 PTCHD3 ABCC2 OCM2 KLLN DMTF1 TMEM168 CYP51A1 TASOR2 SFTPA2 CABCOCO1 EPC1 DMBT1 SSMEM1 FXYD4 GDF10 ANXA8L1 DYDC1 SFR1 PTER SRGN ZFAND4 PRKAG2 MMS19 SH2D4B PANK1 MRC1 TAS2R38 FRMD4A ADAM22 KLF14 ZNF804B SLC18A3 FAM204A TPK1 AKR1C2 PRAP1 ASB4 OPN4 CAV1 SORBS1 PRSS37 MARCHF5 SEC31B TRIM24 SLC16A12 IL2RA MSMB SLC25A16 TAS2R4 DUX4 PLCE1 DENND2A ADGRA1 PI4K2A FAM107B TMEM236 DCLRE1C GUSB STAMBPL1 FOXP2 HSPA14 MTPN CALHM1 CALHM3 KIFBP FBXL15 GALNT17 RAB19 RBM48 DYNC1I1 TAS2R3 PAXIP1 OGA SEMA3A IMMP2L RET BMI1 TMEM270 ZDHHC6 GRID1 KLRG2 EMX2 CUL2 ANXA8 RTKN2 CCDC136 MRPL43 APBB1IP ZNF735 HMX2 SFXN4 AKR1D1 PDCD4 TEX36 AGAP6 PDCD11 GTPBP10 EGFR DNAJC1 STEAP1 DDX21 RGS10 ATP5MK CHCHD3 PEX1 MEST HGF PTPN20 CCAR1

Column: pone.0062982.s014.xlsx-Sup_Table_11-Unnamed_1
Genes (345): BEND7 ZNF716 BHLHA15 VPS50 GJD4 CUX1 PEG10 GARIN1A ZNF736 KRIT1 ANKIB1 MGAM GSAP PSPH KLHDC10 ZNF33B PPP1R9A CHCHD3 SGCE CDNF CUBN CCNY LYZL2 ZNF735 LYZL1 CALN1 NRF1 ZNF487 COMMD3 GNG11 MEIG1 SPAG6 SMURF1 WAC FRMD4A AKR1B15 FSCN3 ZNF117 CALCR HNRNPF PTF1A ITGA8 FSCN1 EPC1 CFAP69 POM121C TYW1B OTUD1 DCLRE1C BET1 RCC1L PAX4 PHTF2 CLDN12 ERV3-1 FAM133B FAM107B ABCB4 SRI ASL ENKUR PTER NEBL MLLT10 KIAA1217 SAMD9L AKR1B10 BMI1 GTF2IRD1 SLC39A12 ZNF25 BRI3 PODXL PTPN12 TMEM168 ZNF239 ZC3HC1 JCAD THNSL1 UPF2 ZNF33A CASD1 NUDT5 MTERF1 HIPK2 STEAP1 SUV39H2 PDSS1 TMEM248 VOPP1 CSGALNACT2 SEMA3D HEPACAM2 C1QL3 PITRM1 SEMA3E DNAJC1 METTL2B CCDC146 RSU1 PIP4K2A MAP3K8 SEPHS1 SEPTIN14 GTPBP10 GTF2I CREM UCMA ABCB1 HGF ZNF438 BPGM AKAP9 NSUN6 BAIAP2L1 RET EPHB4 GPR158 OCM2 PRTFDC1 IQUB GPR85 CXCL12 CCDC7 ZNF107 FZD1 SRRT PARD3 FLNC KLF14 TRIP6 KIF5B KPNA7 TES ALOX5 GUSB CUL2 TACC2 SPAM1 KCTD7 LSMEM1 KCP LRRC4 ELAPOR2 GARIN1B SND1 RAB18 TRDMT1 PON3 PCLO ARPC1A PHKG1 FOXP2 ZNF37A ST8SIA6 AKR1B1 SLC12A9 HILPDA TMEM209 OPTN ZNF273 ZNF727 AHCYL2 ZNF713 LMOD2 NRCAM SEMA3C ZNF680 TAC1 ARMC3 ZNF485 PRPF18 RABGEF1 OLAH MCM10 TYW1 ATP6V1F ACTB RASSF4 GAD2 CASTOR2 ANKRD26 AUTS2 CEP41 ZNF804B RSBN1L SUMF2 TPST1 STEAP2 ECHDC3 STRIP2 GATAD1 ASNS HACD1 ODAD2 CACNA2D1 SOX2 RBM48 RPP38 MINDY3 CPA5 ABI1 CPA4 USP6NL COPG2 DHTKD1 NMT2 MKLN1 ACBD5 TMEM243 NRP1 ZNF138 DBF4 ACBD7 ZFAND4 ZAN SLC25A13 CHCHD2 IFRD1 TFEC TNPO3 CACNB2 ASB15 MYO3A APBB1IP STEAP4 PFKP TMEM60 ZEB1 SAMD9 SLC35B4 ZP3 CPA1 MARCHF8 PON1 PROSER2 NDUFA5 TFPI2 FGL2 MYL10 STAM CAV2 SMO COL1A2 ADAM22 PRRT4 PDK4 RUNDC3B CCDC3 SPDYE5 HYAL4 OPN1SW PEX1 C10orf67 POMZP3 CALU PLXDC2 LEP CCDC136 LRGUK CPA2 TRIM73 ARL5B MSRB2 BAMBI GRM8 CDK6 SEC61A2 TMEM72 VIM ARF5 RASGEF1A CCT6A DYNC1I1 TNRC18 CDK14 PON2 TMEM236 MRPS17 YME1L1 GCC1 BMS1 SAMTOR CAV1 TMEM229A ZNF32 DEPP1 CAMK1D SSMEM1 IMPDH1 ZNF679 LMTK2 VKORC1L1 PPP1R3A SPDYE8 ZNF22 UPK3B SBDS MKX UBE2H GNGT1 EXOC4 TSPAN33 PTCHD3 SKIDA1 MEST ATE1 IRF5 CROT DMTF1 TECPR1 ZNF800 ZNF248 SVIL FXYD4 GTF2IRD2B MDFIC NIPSNAP2 ARHGAP12 MRC1 SEMA3A FAM171A1 ITGB1 ANKRD30A CRCP MPP7 GALNT17 HSPA14 FZD8 ASB4 WASL CDC123 PLXNA4 PHYH SLC25A40 MAGI2 TSGA13 CYP51A1 MTPAP OR13A1 RBM28 SSC4D ARHGAP21 GRM3 MASTL

Column: pone.0062982.s011.xlsx-Sup_Table_8-Supplementary_Table_8_List_of_genes_that_undergo_hypermethylation_only_in_GBMs
Caption: and four genes that are uniquely hypermethylated in the old and young GBMs, respectively (**Table S8**)  List of genes that undergo hypermethylation only in GBMs. (XLSX)  Click here for additional data file
Genes (167): PPIE CCDC60 PPARG GABRB2 NPY GPR143 DDX24 NUCLEOLIN GAS6 GABRE IRX2 MLNR CHMP4C IFI27 RUNX3 DIRAS3 SLC6A20 CASP2 SYT10 SNAI1 RAB8A SLC35F3 CD47 ESPN DAW1 DLX5 PTTG1IP NKX6-1 LRRC39 KCNH1 GPATCH1 MSC REDIC1 HSPA2 VRK2 DLK1 NHLRC1 POGZ BARHL2 FZD6 CFAP44 RAB6A THBD FERD3L SULT4A1 H2AC15 SLC5A7 HNMT KHDRBS2 MTNR1B OR2L13 PRKCB HLA-G NOL10 DLK2 SOCS3 GNG4 MACROD2 GPR6 ITGA8 NKD2 RASGRF1 SLC25A21 RUNDC3B SRD5A2 TP53TG3 TCF12 AP3M2 KCNV1 DAPK1 PRKCH NMUR1 PALM2AKAP2 MYOCD ZNF681 ZCCHC13 HMOX2 HOXD3 CABYR RPL36 RB1 ADRA1D PGGT1B SULT1A1 HOXD11 PLEKHH2 TPRKB PCSK6 CRMP1 NSG1 GALNT17 SYNM TOLLIP SDR16C5 CXCL6 SNX10 DOCK5 EBPL SAMD8 CPQ ITM2A ST8SIA2 IRF8 GDA ADRB3 MRPL41 HOXD13 TWSG1 CYB5R3 CD55 PTPN18 LRRC3 GPR83 MYO1B RBP7 LDHC BNC1 PABPC5 SMN2 H3C4 SLC46A2 C1orf35 PKP2 LRFN5 BCL2 KRTAP4-2 HHEX SLC9A3 CMTM8 NBPF3 SNRPN ZP3 VHL ADCY5 RASGEF1A NUCB1 OCLN DDX43 ATP8A2 NIPSNAP3B ABO PARP9 BTG4 PCDHB4 SLC27A6 SSTR4 ZNF560 TRPC6 HCN1 CLXN CNTNAP3 HOXA9 GPR78 TMEM74 ZFP42 HOXD10 RPL26L1 C14orf39 SLIT2 BOLL JAK1 RYR2 SSTR1 GATA4 CDKL2 MXRA5 NSA2

Column: pone.0062982.s009.xlsx-Sup_Table_6-Supplementary_Table_6_List_of_differentially_methylated_genes_found_by_ranked-based_regression_FDR_0_05
Caption: We found 389 age-specific DMGs by using ranked-based linear regression (**Table S6**)  List of differentially methylated genes found by ranked-based regression (FDR≤0.05). (XLSX)  Click here for additional data file
Genes (354): GRM6 CD58 RASSF1 TRPC6 KCNV1 ZFP42 IL4R HNMT CABYR SLC9A3 BCL2 CEP15 PPARG SCUBE1 ONECUT2 GRB10 ISL1 NPY SCGN LRFN5 TRIM59 CFAP44 HCN1 GPR83 CYYR1 SERPINF1 CNTNAP3 DAPK1 VHL H2AC13 RYR2 GATA6 ZFP41 SNAI1 CFAP100 DEGS2 GABRE IFI27 PYCARD BNC1 SULT4A1 MKNK1 CXCL6 MSC PRKCH CMTM8 HLA-G SST ADCY5 JAK1 GNA14 ZCCHC13 FLNB SLC35F3 GDA RSPH9 CRMP1 OPRM1 TDRD5 SLC46A2 PGF HOXD3 MAPK15 PABPC5 DCDC2 MACROD2 GNG4 MXRA5 KCNA4 RPL31 TRPA1 ACOT4 AP3M2 KCNQ1 ISM2 DPYS TINCR IGFBP7 PNPLA4 RAB8A MT1A DSC3 SDR16C5 H2AC25 MYOZ1 GPR25 ITM2A CPQ DLK1 DOCK9 HOXA11 VRK2 MLXIPL LDB1 ALKAL1 SLC27A6 VIPR1 RPL26L1 NUCB1 BRF1 HCN2 TOMM20L PRKCB EBPL EHHADH DSP ST8SIA2 SLC10A4 FZD9 NEFH BARHL2 ADRB3 TES ZNF560 H4C8 RUNDC3B C14orf39 SOCS1 NSG1 CEP41 FOXE3 PSD3 CD47 SYK SLC5A8 SLC18A3 PLEKHH2 MYOCD LRRC75A FLT3 ZNF177 GP1BB CAMP AHSG PALM2AKAP2 CD55 DDX24 HOXD8 PCDHB4 MLNR MIXL1 PKD1 FZD6 UCP1 HOXD11 ECHDC3 GDF2 TNFRSF11A TRMU PRDM14 KCNH1 DOCK5 KRTAP4-2 UGT3A2 NPR3 BTG4 ARHGEF5 ADRA1D SNRPN PCDHB15 H4C9 THBD HSPA2 FERD3L HOXD13 DIRAS3 TOLLIP PPIE GALNT17 SRD5A2 GAS6 MSX2 ITGA8 RB1 TCF12 HHEX FOXA1 H4C12 H3C6 SLC13A5 KCNC1 NOL10 DDX43 DLX5 MYO1B GFI1 IRF8 CHMP4C LRRC3 FNDC7 MTNR1B TPBG BOLL CYB5R3 H2AC18 SLC2A14 INA TMEM74 TMEM102 ALDH1A2 REDIC1 CYFIP1 TP53TG3 PKDREJ NBPF3 HOXD10 SLC12A5 GPC2 RERG NKX6-1 TACSTD2 SPAG17 ESPN SYNM KCNC4 PENK TPRKB TRIM58 OCLN CD1C CASP2 LRRC39 BMP8A CLXN GATA4 GPR143 PTTG1IP SECTM1 FBN2 FOXD3 ZNF540 TWSG1 GPR6 KHDRBS2 SLC22A16 PRICKLE1 PLEK2 RASGRF1 ROR2 MAB21L2 DAW1 SULT1A1 IRX2 SSTR4 GCM2 RBP7 ABO ATP8A2 FOXC1 H3C4 NEFM RAB6A SLC25A21 SMN2 ZMYM2 SNX10 TWIST1 RAB37 DPEP3 LDHC MYO3A OR2L13 KLF14 CTHRC1 OLFML3 ADRA2C TAC1 ZP3 SLC6A20 GPATCH1 PGGT1B TMC2 NMUR1 RUNX3 RHBDD1 NKD2 IRX4 NMBR HOXD12 HOXA9 H2AC14 ADCYAP1 NIPSNAP3B POGZ FGF10 PTPN18 TSSK3 NR2F2 PTH2R HBQ1 NAIF1 ACTL6B RHPN2 STRA6 SAMD8 ZNF681 SPAG6 NUCLEOLIN RPL36 NHLRC1 PARP9 HENMT1 CDKL2 H2AC15 TACR3 GABRB2 ACTN2 FBLN2 PTGDR FUOM RASL10A HOXC11 TNFRSF10D TCERG1L RASGEF1A NPTX2 HOXD9 GRK3 SLC5A7 GPR78 UBE2L3 DIO3 SFRP1 TLX3 EBF3 KDR DLK2 CXCL1 TBX20 POU4F1 OR2C1 LAMP3 SSTR1 MRPL41 HMOX2 SYT10 CCDC60 SLIT2 IGF2BP1 HTR5A GALNT14 CDH1 SOCS3 HOXA13 PCSK6 USH1C SPINT2 PKP2 C1orf35 SPOCD1 B4GALT6 RASGRF2 DCAF12L1 NSA2

Column: pone.0062982.s009.xlsx-Sup_Table_6-Unnamed_1
Genes (7): ACOT11 VAMP5 B4GALNT4 CD59 TNS2 NCOR2 NCOA2

Column: pone.0062982.s012.xlsx-Sup_Table_9-Supplementary_Table_9_List_of_differentially_methylated_genes_that_have_been_reported_to_undergo_hypermethylation_in_cancer_in_Pubmeth_database
Caption: Pubmeth database [40], which stores genes that are known to undergo methylation in cancer (**Table S9**)  List of differentially methylated genes that have been reported to undergo hypermethylation in cancer in Pubmeth database. (XLSX)  Click here for additional data file
Genes (18): SLIT2 GATA4 ITGA8 SNAI1 SULT1A1 PCSK6 HOXD11 THBD DAPK1 HLA-A DIRAS3 HOXA9 RASGRF1 RB1 BCL2 VHL SOCS3 RUNX3

Column: pone.0062982.s013.xlsx-Sup_Table_10-Supplementary_Table_10_List_of_genes_that_are_differentially_expressed_Agilent_and_Affymetrix_U133A_platforms_and_methylated_with_respect_to_age
Caption: both differentially expressed (Agilent and Affymetrix U133A platforms) and methylated with respect to age (**Table S10**)  List of genes that are differentially expressed (Agilent and Affymetrix U133A platforms) and methylated with respect to age. (XLSX)  Click here for additional data file
Genes (11): MSC SLC25A21 VRK2 HOXD10 FZD6 MYO1B PRKCB HOXD3 PTTG1IP DLK1 CRMP1

Column: pone.0062982.s007.xlsx-Sup_Table_4-Supplementary_Table_4_List_of_differentially_expressed_genes_found_by_standard_linear_regression_FDR_0_05
Caption: DEGs in Affymetrix U133A, Agilent G4502A, and Affymetrix Human Exon 1.0 platforms, respectively (FDR<0.05, **Table S4**)  List of differentially expressed genes found by standard linear regression (FDR≤0.05). (XLSX)  Click here for additional data file
Genes (1653): YME1L1 IPO9 SKAP1 PTPN6 SIPA1L1 NFIB TNFAIP8 RIMS3 ANAPC13 MAP4K1 KDM3B REEP2 ZSCAN18 SDR39U1 RPL36AL FUBP3 RND2 AKAP11 TTN BEST1 PON2 IMPACT CTPS2 KL ICAM3 DNAJB9 CANX ACTR8 TNPO2 CTSF DZIP1 SLC27A2 TCEAL2 TCTA KCTD7 SEPHS1 ALG6 IKBKB NIPSNAP2 IFITM1 MARCHF6 DERL1 OSGIN2 FAM171A1 CAPN3 SETD4 CRYL1 SEPTIN4 CCR8 RAB31 TSPYL5 CD52 ZNF385D PLA2G4C PIGG POLD4 FTH1 IFRD1 CPLANE1 RAB7A PDE6B BAX POLDIP3 SGPL1 NSFL1C IL4R ALAD ADD1 ABCA8 BEX3 RPL10 CIAO1 RANBP1 SPARCL1 DOK5 SRR MARCKS SLC22A5 GRK4 CISD1 CLCN3 TIAL1 MAPK13 EEA1 ERGIC2 CELSR2 KIF1B MYO16 ELMO2 SOHLH2 DMAC2L ASGR2 NHEJ1 POU2AF1 HSPA13 ELK1 GPRC5B GSDME MGMT SMARCC2 MCF2L ICMT SIK1 PTPRD ZRSR2 CDH2 DCLK2 PRR5 SHOC2 OLFM1 GFER EDC3 DENND5A BRD3OS SLC1A3 CARHSP1 CCZ1B RHOQ PEA15 NCKIPSD WASL CCDC121 MPZL1 NDRG4 ITPKB MTCL2 FHL1 EBP ETNK1 SLC25A20 THG1L WDR45B PEX1 SLC35A5 PIM2 ATAT1 GFI1 NELL2 PRKCB TACSTD2 EFS EIF4G2 EGLN2 TM9SF3 NDRG2 SAFB2 GSTO1 MBP RPL22 DALRD3 HPRT1 GLRX3 REEP5 ARHGEF4 CDC50B CILK1 RUBCN RRAGD NUDT21 PARVB ELF4 PAN2 ERCC6L GPM6B P2RY10 ARL4C GART BMAL2 TRIB1 NUP50 TMEM184C REST TMEM255A ZBTB18 JMJD1C RHEB APLP1 CXCR3 PIH1D1 SNRPD3 FERMT1 ALDH18A1 PGAP2 ITGAL SEPTIN6 CC2D1A APC2 TSC22D2 PEBP1 FLNB CST6 EVI5 NDUFA5 DDAH2 ZNF783 DDHD2 PAQR4 RPS3 WDR76 ACYP2 SUPT7L APC APOL5 SLC5A5 NCOR2 RECQL CAMTA1 ENTREP1 ETV1 BPGM SQOR FRZB TMEM120B KHDRBS3 SLC16A7 WNT5A G3BP2 LTA NPM3 ERLIN2 UBR2 MATN2 TSC22D4 HSPA4 P4HTM CACNA1A RAB3GAP1 PSME4 NEK4 EIF4B MSC PAQR6 MECP2 G6PC3 RNF208 DYNC2I1 ALDH3A2 ATP1A2 TUBB6 DRC3 RUNX3 AKTIP EN2 RAB25 SMOX DSP GRK2 CSRP1 JAM3 PTBP3 PEX11A KLF5 LYN RRP7A DUSP4 ICA1 BMP5 CAND2 GPR137B GAB2 FAM8A1 EVA1B RGS12 PDCD11 RBM39 FXYD6 NDFIP1 TF RAB8B SOBP C3 NPTX2 THYN1 CREBZF ARB2A RPS24 EDNRB CLP1 LRP2BP RNF14 IL15RA GRIK2 MOCS1 G6PD VAPB RGSL1 CD48 PLCD1 MLLT10 IRS2 GLUD2 HSD17B3 ATG5 PLXNB1 FERMT2 ABAT TFIP11 SPAG8 PSD4 ATP5F1C MOB3B GFAP MAP1A DIDO1 KRT8 POLR3F MICB SP2 SPTAN1 TWF2 FAXDC2 LOX RBMS2 LYRM9 BNIP3 TPBG ECD EFHD1 ETV7 DUS4L SEPTIN8 MIA GCGR PHF1 HTATIP2 GMFB FERRY3 PSMC2 DDX50 ARHGEF10 GGA2 PPM1B SUN1 PAK2 SIX2 GOLGA7 CD81 PIP4K2B STN1 BACE1 SALL2 VEGFA ADSL ASB9 CNNM2 UST HOXA6 NAA40 NMB HNRNPF GFPT2 BEX1 DTNA AVL9 SIM2 CDKN1C AQP4 MPL ABHD2 IKBKG TASOR NACAD ZSCAN26 ST18 ZNF33B INPP4B MLX SRD5A3 MLPH SLC18A3 PTPN3 QDPR CXCR1 CPB2 UBA5 DYNC1LI2 KIF1A SCRG1 C14orf132 CAND1 WDR7 ARAF WNT5B SELENOP ZNF606 TMEM168 ZNF337 SFRP1 CYP46A1 ADK SOX2 KLRB1 MID2 SLAMF1 TXNRD2 CHST11 ATP2A3 EPAS1 ALDH1A3 CCDC9 TSPAN3 CD7 MXD4 ATP2B2 NSMCE4A LCK NOP10 FNTA B3GNT2 GRN CD3D LRP4 CRMP1 CCDC198 SPP1 PDZD2 FBXO21 KYNU RTF1 PPARG NRXN3 LARS1 SEC23B CX3CR1 SLCO5A1 DAAM2 HPS6 TAF7 TM9SF4 DZANK1 DBN1 RPL17 DENND2D KRT19 SFT2D2 AKAP1 ABCC9 QKI BCAN SLK PYGB PRKCH TEAD4 SHC1 ELOA MTUS1 WLS ERP44 SPTLC2 C3orf18 TRIM52 SPAG16 CST3 SMIM7 UNC119B CBFA2T2 CEP57 ABCA2 DAP3 FXYD5 RHOBTB3 ZBTB22 RBM3 BICDL1 SNU13 GRK3 BCL11A RAD51 VARS1 RAB2A UPF3A RUFY3 CRLF3 CKB PTEN AICDA STAP1 GPR15 IKZF5 SLC16A5 TNFSF10 SCAMP4 RPL10A CENPN ERLIN1 SCYL3 ZFP2 SRPK2 ARPC1B NUP37 ALDH4A1 CALHM2 KIN RAB38 SP100 MPP2 ARHGEF5 HSPB8 MEST TMEM185B TRPM8 SPATA20 C2orf68 EPM2A PAQR3 KCNH2 PRKD1 ZNF532 PLOD2 ZDHHC6 GAP43 KCNQ2 SLC23A2 ZNF177 ZHX2 HEMK2 OSBPL11 PRR5L PTPRCAP PLPPR2 TUBGCP3 ITM2B BAALC PTPRZ1 BMS1 CD79A ELL2 ATXN3 GLT8D1 GBE1 H2BC11 TSLIG2 SLC25A21 RPS6KA3 UBE2I POMT1 NETO2 WIPF2 ADCY8 CD6 PJA2 SNX24 TRABD MYO1B OMG S100A4 SLC44A1 PTPRN2 TERF1 SRGAP3 ASAH1 RNF130 PNN ABHD6 RASAL2 AGGF1 ALDOC EIF4E2 RBM12B SPATA2 PPP1R7 JAKMIP2 GLRX2 ITGA4 CSPG5 SNN UBIAD1 PTPN11 APOE ITGAV AGK GYPC PAXBP1 GJA1 MAPT PDE4DIP NRN1 CD19 CEP43 REEP1 ZFYVE16 PRG2 NLGN3 PUM3 SSPN CD22 FAIM TNF PIK3R4 FUT7 PEX10 XPC ADAM10 TIMP3 CASP7 TNKS WFDC2 ZSCAN12 SLITRK3 SRSF6 ZNF107 ADGRL3 HOMER2 HOXD3 LSAMP H2AC25 MCOLN1 DYRK2 RALGPS1 EPCAM CCT6B TRIM2 MSX1 CBS ZNF3 PMP22 APP SEC61G CHEK2 CUL3 TRAK2 EPB41L1 DDC JUND VGLL4 IQCE RAB5A VPS13B DARS2 PQBP1 KCNAB1 GRB7 TBX21 FBXW11 LAMC1 TPST1 BCL6 PDE8B SUB1 AEBP1 MCM5 PLXNB3 NBPF10 LFNG ARF6 CD8B WDR5B CSRP2 COBL FBLN2 DPYSL2 HOXC10 ZKSCAN7 ITGA10 TMEM106B GFUS CYP7B1 LARP6 CSNK1A1 RNF216 LUC7L2 ZMAT3 RESF1 PAMR1 FBXO11 NSMF FAM169A RABGEF1 CTNNA2 CDC14B PTK2 PPIA HSPA9 ARPC2 FN1 PACRG ARMC8 RPP25 HABP4 PURA MCM10 GK PPP3CB SIRT3 WDFY3 LZTFL1 SLC48A1 GDI2 SLC35G2 PACSIN2 AHCYL1 EGLN3 SNAP25 PCNX1 HSPA2 CELSR3 AP1M2 CCR7 PIP5K1A PDIA2 GPR153 TPPP3 NRCAM CD99 BMP7 ITM2C TFAM F8 ZMYM4 DST AFTPH CHTOP CLIP2 CCT8L2 STX16 VDAC2 ZNF862 METTL2B PENK TBC1D5 CRELD1 NEK2 SCAMP1 TTYH1 EIF4EBP2 CRYAB ZKSCAN5 STAT6 SARAF PCDH17 CHMP2B ATP1A1 ITGB3 ALDH7A1 RPL3 ABCB6 ARF4 ELOVL5 MFF RGS9 SQLE PLAC1 ABHD14A ACAD8 TATDN2 PMP2 SLC16A3 LGALS8 TMX2 NMI C3orf52 FGF2 SZRD1 CD84 GATAD1 HNRNPDL DXO IFT38 EDRF1 SNAI1 ATG12 RNF113A PRPF18 CIRBP AAGAB PSEN2 ADGRG1 GCNT2 USP15 SLC25A6 RARG RGN RETREG1 VCAN FBXO42 RPS6KB2 PKIA GLA VAMP3 PCBP4 IL11RA FADS2 RNASE4 RAB22A DPP6 MT1F EFEMP1 PLTP SV2A FAM131A SDC3 RAB6B PIGZ FAM131B GALNT14 PRUNE2 CWF19L1 ZBTB20 NAP1L3 GOLIM4 BBOX1 CTNND2 ARHGEF7 ARHGAP5 ELF3 GRK5 GAMT RO60 AVPR2 BORCS6 ALDH1L1 B4GALT6 PALLD ARHGEF10L THSD7A SIK3 INO80B PPP2R2D PDZRN3 GSTA4 TP53TG5 EIF5 STRA6 ASIC1 FXYD2 S100B CCL22 TES MAGI2 MYO1E SLIT2 RPL31 NOLC1 PRPS2 TOMM70 ALDH6A1 LRIG1 PFDN2 GORASP1 MMS19 MFAP3L F2RL1 MINPP1 DSG2 PCDH9 ILF3 LYPD3 WDR77 BUB3 WWOX NOC3L BSPRY FAHD2A C2orf72 PTPRO UBE2K SCG3 FYN NOL3 AGT AIRE CPE CYLD SAP18 CNP RGS11 RBM15B PMAIP1 PEG3 MICU1 PLXNA3 TEX261 MAP1B DNAJC1 NBEA ATF7IP2 EIF5A2 SH2D1A IL2RB ATXN1 RPL13A LTA4H GOSR2 RABL3 SEL1L3 EZH1 LDLRAD4 PTGFR CPEB1 TRPC1 PAIP2B CENPA PLAAT1 CDH13 SLC6A1 GADD45G POU2F3 PTER MTG1 DDX18 GPM6A TRAF3 RRM2 RPS17 DZIP3 RGS3 POLD2 SLC11A2 STK26 PDPN PTK2B ACOX3 FGF1 CSNK1D SLC25A36 ESRP2 TBC1D9 KRAS SMAD7 PNMA8A RPS6KA2 PRAME QPCT ABCA1 PCBP3 CDK1 APBB3 PPP2R2B IL2RG NCR3 HSPA14 SCAP AP2S1 GRIP2 ALDH5A1 TK1 LRRFIP1 KRT7 SLC16A1 PADI1 NANS SRSF5 FOCAD FAIM2 RTCA NUBPL B3GAT1 SERINC1 FAS CD27 SCAMP5 TRAPPC13 SNTB1 PRMT1 MTF2 RAB35 TMEM231 TK2 MAP6D1 SUPT4H1 ANKRA2 TRO ID2 HPS1 CLASP2 ATP2C1 EXOG CCND3 MOB1A ANKEF1 TBC1D9B MLH1 RHOF PPP2CB AQP1 GALNT7 PDXK TNFRSF17 IFIT5 RAB27A YARS2 RHOD KCNN2 SERINC3 USP46 MTMR4 RUNX1 FUT5 PAPSS2 MKI67 RAB28 PDPR IL1R1 AASS IPO8 GBF1 VANGL1 MCTS1 RTN3 NET1 ZNF536 PLAA OSBPL10 MOG MBOAT2 ME1 CACFD1 TPST2 SCAPER COX15 ADGRB2 PPDPF GPATCH8 APPL1 ARFRP1 ATP2A2 TADA2A EVPL CAVIN3 DNAJB12 STAT4 COG5 KATNIP ECHS1 EML3 GTPBP4 ZNF302 MAPK14 NOP2 FEZ2 GPR18 NCAM1 CDO1 SYNJ2BP ZNF415 SNRNP27 PARP3 SEC23IP RING1 TMX4 LPIN1 PPP2R5C PHLDA2 ENAH ENTREP3 MICALL2 NRG2 GET1 ID4 ANKRD6 ABHD4 HCCS EIF3A AGAP1 FHOD1 MXRA7 DLG1 ATXN7L3B NLK DUSP2 KAT2B ETNPPL ASXL1 C8orf33 UFD1 PKP3 ADGRG6 CEP68 DNASE1L2 BRAP DAG1 KIF20B TRPS1 TNPO1 VPS26A CLDND1 ANXA5 ENO2 FGFR3 LEPR RASL12 ADA PTP4A2 KIF5C ALDH2 LTBR RSL1D1 ANOS1 ZNF287 WDR59 LAMP1 ANXA11 ACOT9 ACAA2 ACSM5 THTPA KCNN3 ARHGEF16 AMMECR1 FBXO41 PRNP KCNA3 ANKRD28 ATP6V1G2 NR2F1 RTF2 CRYBG3 RABGAP1L CAMK2N1 SRD5A1 C21orf91 KPNA1 PI4K2A GYS1 PLSCR4 TRIM58 H3-3B ODAD2 ADGRL1 EPHX3 PRF1 MS4A1 IFT70A PDLIM1 PWP1 STAM2 DCLK1 NRXN2 CDCP1 SCGB1D2 SMARCA1 HNF1B GRK6 GLS RANBP17 PCSK6 APRT SLAMF8 SLC49A3 ZKSCAN1 HLA-F PARD3 YTHDF1 PAX8 SCN3B TNFRSF8 ERBIN RAB11FIP1 CCT5 USB1 CALD1 ADGRA3 PPP2R5B SRI CDC42EP3 TUBGCP2 DVL3 DOCK9 KLHL27 FUT4 MOAP1 CENPB CRYBB1 OGA NBL1 ARID3A HECW1 TMEM176B MT1M ASIC3 LRRFIP2 KCNB1 TRA DHX40 R3HCC1L DNAJC6 NDUFB8 WIPF1 P2RY6 ANKRD26 CEP104 HOXD10 TRAF1 B4GALT1 PLP1 MAOB KPNB1 CDYL NFKB2 ATP6V0A2 SH3BGR CTNNA1 DNAJB2 WDR6 ACTR1A UBN1 ARHGEF28 NCKAP1L MCL1 PPFIA1 PML ENOPH1 KCTD5 PDPK1 ROBO3 TIMP4 MTCH1 SHLD2 VEZF1 GPRASP1 CLU HEATR1 CD44 SPARC DDR1 PITRM1 CEP55 IL12RB1 LIME1 MYO19 IER3 PACS2 ZNF510 TMEM80 EMC3 STS KRT18 PNMA2 LY6G5C NOVA1 CNTNAP1 FBN2 KRIT1 NTRK2 CRCP H2AC14 FBXO3 ZP2 TMBIM6 SMNDC1 SPAG9 GDI1 STC2 MSL3 TXNIP SLC22A17 HEXIM1 IFT81 NTM PFN2 ART1 PIK3C2A TSC22D1 FANCF MSRB2 DENND2B MAP7 JAM2 CBL SH2B1 GCHFR ABRAXAS2 SLC45A2 AMDHD2 PMCH CLIP3 DGKB KIFC1 SPEG CHST3 NCKAP1 ZDHHC11 RAMP1 MRPS16 PAICS PDK2 MMP7 RER1 ZDHHC17 PSMD12 MALT1 TAF5 MIA3 PDCD4 FAM163A NOL7 DBP MAGEB2 RIPK4 ENOSF1 NFATC2IP ZC3H14 GOLT1B DHX32 RPL36A ARC SEMA4A MYO10 EGFR FTO M6PR ANK2 WWTR1 NDN TCL1A CRB1 TSPYL4 GARRE1 RAC2 EPM2AIP1 PTPRF SAPCD1 TRPV2 DSTN BCHE MYBPC1 GPR37 YEATS2 EXOC1 NCOA1 FCN2 PBX1 MALL EIF3D TMEM144 CYP1A2 GHITM CD79B BBOF1 PDLIM4 PLAG1 TNIK SKP1 CNOT4 SYT11 RNF13 SCG5 C2 ZNF334 PLA2G3 ID3 GALC NISCH PGAP1 BNIP3L CALM3 IL27RA PREPL MT1X VRK2 NPDC1 PEAK1 MAP4K4 HOXD11 ACP5 TCEA2 SAMD4A IFT22 RIMS2 BMERB1 ANKMY2 RBM48 GRAMD2B BSDC1 SOX9 TOP3B ACAA1 CALM1 UPF2 TADA3 AKT3 FAM86B1 TMEM9B NLGN1 FUT9 CLN8 FBXW7 BEX4 ANXA3 ZNF395 LMO3 DCTN5 TMT1A ARL8B MYOT SMARCD3 PPIE SINHCAF DPYSL3 MRPS14 GNA12 PLPP1 VPS9D1 LY75 PLD1 KHK MAPK1 CAV2 RAC1 GPRIN2 NAV2 ZNF83 ARNT2 MAF UBE2D4 ASTN1 ARIH2 CDH10 CDK2AP1 GDAP2 BCAS1 TRIM9 TRIM38 PGAM2 ATP6V0E2 CLCN6 BATF EFCAB14 CXCR6 RDX CREM SSR2 DPYSL4 NAPG MCCC1 WASF3 CDKL3 NME5 ABITRAM S100A11 PNPLA4 IGBP1 MACROH2A2 UCK2 RIPK2 MAPK8 PDAP1 MAP4K3 TRAF3IP3 PCNP STK39 CDK12 PRMT3 SORBS1 MT3 UBL3 VPS13D PTTG1IP UCHL1 FCER2 ENTPD7 FHL2 LAMA4 ZNF34 EXT1 CUX1 VIPR2 MAP4 OLIG2 FZD6 UCN SPOP RASSF2 APPBP2 GATM CD40 SEMA3B DEAF1 WAC CCR6 RIOX2 TIMM50 CNN2 MLC1 PALM RPL7A ADCY2 PLPPR4 ZEB2 PROS1 UFM1 MTHFD2L IRF4 TNFRSF21 UROS LARP4B SMTN HOXA5 TSNAXIP1 DUSP5 CAP2 ARAP2 TJP2 SARM1 IDE HIPK2 CDK5R1 CRIP1 NRBP1 STAG3 MMUT RECQL4 LMF1 NLGN4X VCX2 NSDHL SLC30A9 PSMF1 COPS2 H2AZ2 CD226 HIGD1A NKX2-2 CYP2A13 SOD2 SLC1A5 CYP1B1 RPP30 ZBTB32 DESI1 ECHDC3 SLC25A24 RAB11A XPNPEP1 PLEKHB1 SLC14A1 MAGEA1 ZC3HAV1 PIN4 RNMT SECTM1 ZHX3 FRY DNAH7 TMCC1 PINK1 MYL12A TUBG2 MLF1 SMC5 NAP1L2 UGGT1 CD1C FAM107A GPR19 TSPAN7 ANO1 SCUBE2 MAPRE1 PES1 OGG1 TSEN2 PTPN2 SGCB THBS2 DENND2A ATP9A FKTN PPA1 IL33 BBS1 SCHIP1 ABI1 LPL CEP70 NOTCH4 PPP4R3B THRA RPL13 SLF2 PAX5 SAR1A PGRMC2 GMEB1 TAF6L DCLRE1C KLF11 RIOX1 NCOA4 SNAPC5 OSBPL2 TEX2 RGS10 WDR19 PCNX2 DDX21 ACKR3 ATRN GLUL IGFBP5 FGD6 SNCA CNGA3 PTN CCDC88C CLEC5A ADORA2B DNM1L LAD1 DLG3 WAPL TTC12 LRRN3 PTGDS BHLHE41 SLC4A4 AIP CDC123 TUBB2B OSBPL1A LHPP FCGBP ITGB7 GATA1 AP3S2 SNAP29 TUSC3 CD70 IMPA1 N4BP1 KLHDC10 AGFG2 PHLPP1 EEF2KMT RPS4X SNX5 HS3ST3A1 SVIL RHOH IFFO1 SNX1 TNS1 DELE1 NFASC SLC6A8 SNX19 ATRX HNRNPK PUDP FCMR SDF2L1 DEGS1 SEMA7A SYNDIG1 ECM2 PSPH PRKRIP1 PADI2 FEZ1 PCMT1 PEX16 DLK1 CSTF2
